Paper: PMC3750718
Gene lists read by software from the paper's tables and supplementary files (Rummagene). Names were converted to human gene symbols, whatever the organism studied; row order is not kept.

Column: v1.xml-Table_3-Unnamed_5
Genes (5): SLC47A1 SLCO1A2 SLCO1B1 SLCO1B3 SLCO2B1

Column: v1.xml-Table_5-Transporter
Genes (7): ABCC3 ABCC4 ABCC5 ABCG2 SLCO1B1 SLCO1B3 SLCO2B1
